Paper: PMC10094938
Source: Rummagene, which extracts columns of genes from supplementary tables. Genes are given as human symbols even where the study used another organism, and not in the table's order.

Column: jcm-12-02655.nxml--Adipokines
Caption: their pro- or anti-inflammatory properties with obesity, sleep disorders and cancer is presented in **Table 1**  The associations between adipokines/adipomyokines and their pro-inflammatory properties with obesity, sleep disorders and canceradiponectinomentinleptinresistinvaspinchemerinnesfatinvisfatinosteopontinapelinRBP-4galectin-3irisin
Genes (10): ADIPOQ APLN FNDC5 ITLN1 LEP LGALS3 RARRES2 RETN SERPINA12 SPP1
